Source: Rummagene, which extracts columns of genes from supplementary tables. Genes are given as human symbols even where the study used another organism, and not in the table's order.

Genes (126): ENO1 LCP1 STK10 TMSB4X BZW1 CAST PTAFR PTEN EIF4G2 HP1BP3 TGOLN2 NFE2L2 CDC42EP3 MYH9 MYL6 MT-CYB IER2 YWHAZ UBXN4 IL10RB GLIPR2 CD63 IRAK3 SLA PGK1 BNIP2 NIN KIF5B IFITM2 RIOK3 EIF5 EPC1 APMAP SERPINB1 DOCK8 RASSF5 HNRNPU SAT1 ALDOA BST1 NFKBIZ ZNF267 B2M SLC2A3 PIAS1 TLR4 S100A12 JTB FNBP1 PPP2R5A PYGL IL6R PTPRE FBXO9 MNDA ANKRD12 NRDC NCF4 USP3 TMBIM6 CHD1 DDX3X IFNAR1 HIF1A MACROH2A1 IL17RA CDC50A NOP10 ZNF281 PLBD1 ATP6AP2 YWHAB GADD45B AKAP13 CAPZA1 SIRPB1 CAP1 SETX THEMIS2 SPEN MT-ND4 EMB GLRX GPSM3 VIM DDX17 QPCT IFITM1 MT-CO2 LAPTM5 ARHGAP30 HEBP2 CST7 MT-CO3 IVNS1ABP SAMSN1 RFLNB SERPINA1 PTP4A2 MT-ND2 RAB27A PRPF40A HSP90AA1 ARID4B BLOC1S2 PAPOLA RBM39 ROCK1 RTN4 TAPBP RAB10 SLTM BOD1L1 SEC62 HNRNPA2B1 EFHD2 CSDE1 ACTR2 UGP2 PPP1R12A BRD2 ACTG1 ZFAND5 APLP2 CCNL1 MYL12A
Column: mmc4.xlsx-ControlvsCOPD_all_cells-Gene

Genes (362): RPS29 MEF2A BTG1 DDX3X P2RY13 IVNS1ABP CFL1 PIGN BLTP3B ARRB2 EVI2A GPCPD1 WASHC4 FHOD1 SLC2A3 BNIP2 KIAA0232 PRKAR2A USP3 ADAR DZIP1L MKI67 RNF10 IFIT2 GNPAT OGA ROCK1 MAP7D1 ERBIN EIF4EBP2 PFN1 FERMT3 ARCN1 UBE2L3 CYLD RAB18 FNBP1 PRELID1 CHMP4B TUT4 ANXA5 CLK1 PRKCB LCP1 EIF3H IL6R MR1 ARHGDIB IRS2 DENND10 ENTPD7 MYL6 RAB10 RAB27A HNRNPDL TMEM123 HP1BP3 ZFR PARP4 CCDC7 HELZ2 CDC50A FAM120A VIM NAP1L4 MAP3K2 UBXN4 CAST KRAS ARHGAP30 HIF1A DAZAP2 HSPA1A CENPU RNF166 HNRNPU ZNF281 ACTR2 MKRN1 TAPBP ARLN GLUL TMBIM6 MT-CO3 TLN1 IL1RAP HSP90B1 LAMTOR1 IFITM2 EIF4A2 MBNL1 SEMA4B CYB5R4 ANKRD12 HLA-B GNAI3 RBM39 WSB1 IL17RA ZNF92 FCER1G NAGK SCAF11 PPP1R12A CCNL1 RAB8B SAT1 CAPZA1 PTPRE ACSL1 B4GALT5 N4BP1 PSMA3 ZNF267 ALOX5 ZNF106 CAP1 TNIP1 UBE2G1 ZNF394 S100A12 PLEK PHF21A TAPT1 PIP5K1B NIN DNAJC3 APMAP PGK1 KLF3 RCSD1 NFKBIZ EIF4G2 KIF5B STK4 RPL37 ABI1 EPC1 COMMD6 SEC62 LRG1 GOLM2 CALCOCO2 TMEM165 C1orf162 TNFSF13B QPCT JTB ZFAND2A ZFAND5 PLBD1 PDCD10 EFHD2 AKAP13 ANKIB1 CLEC4D MT-ND4 PKM PARP8 TLE4 GPBP1 EGLN1 OCIAD1 STAT3 NCF4 RXRA LAPTM5 FBXO9 STK10 DEK RBM5 DGCR2 CDC42EP3 IDI1 SAR1A GABARAPL2 LBR ARHGAP9 BLTP1 SDCBP SLC11A1 BTG2 OSBPL2 SELENOF DDX17 PDS5B ARPC1B VPS29 BEX4 RASSF3 CCNG2 KATNBL1 PICALM PNRC2 ASH2L SYNE1 CCDC66 TLR4 SERBP1 MNDA CYP4F3 PYGL UGP2 RASSF2 PPIB SERPINA1 YWHAB APOBR PSAP GLIPR2 TNFRSF14 CFLAR SERINC1 SRRM2 IFITM1 PTP4A2 SPEN KHDRBS1 SERPINB1 SIRPB1 ANXA6 CAPG NFIL3 PJA2 KDM5A OSTF1 IRAK3 CYSTM1 MARCKS PDE4D NDUFB1 APLP2 TDP2 SF3B1 KEAP1 MS4A6A ATP6AP2 GNG2 TLR2 THEMIS2 LPGAT1 DHRS7 DOCK2 ATP6V1B2 LMNB1 PTAFR SLTM DIMT1 EMB NFE2L2 MCTP2 MKNK2 ASF1B ZNF217 ENO1 MSN HNRNPA2B1 BUD31 PARVG CYTH4 LYST PIAS1 LIMS1 IRF1 BLOC1S2 BST1 RTN4 MT-CYB ITGAE SYK H3-3A ANXA2 PPP2R5A SLA MYL12A CSF3R DDX6 PGD CSDE1 MYH9 SBNO1 OS9 BAG6 GYG1 TBC1D8 DBNL NRDC MT-CO2 BSG VNN1 TTC13 PAPOLA MT-CO1 RASSF5 MAPRE1 NOP10 SETX KMT2C PIP4P2 POMP PARP9 SEC11C B2M TPR HMGN1 ATP6V1G1 DHX36 GBP1 EIF2B1 PTTG1IP IRAG2 UNC50 POLR3F BIRC2 EIF1 CEBPB TMSB4X PRPF40A MT-ND2 PTPN6 COPS2 MACROH2A1 DUSP1 HYCC2 PPP1R12B RABGAP1L EIF2B2 AQP9 BOD1L1 ZFAND6 MBOAT7 DOCK8 CD63 PLP2 UBC NQO2 PHF23 RIOK3 CSTB PTEN RAB11A GPSM3 FGR S100A9 IFNAR1 CHD1 MAP2K1 CD164 RHOA FAM204A SAMHD1 CCNDBP1 DEFA5 CKAP4 FGFR1OP2 JAML MCEMP1 CAMKK2 RETN SMAP2 BRD2 RPL18A
Column: mmc4.xlsx-ControlvsCOPD_clusters-Gene

Genes (1098): OSCAR SRP72 AP1G2 TUFM YBX1 SERPINB10 IRF2BP2 WDR83OS RIPOR2 NLRP1 C2orf68 ANXA6 MPO OFD1 ADD3 EIF3F NUDT3 TOB1 SRPRA BRI3 ZCCHC2 SNRPE NKAP DOCK5 RPL3 GPAA1 NAPRT SEC11A LYPLA1 DEFA1B FOS PGM1 PARP14 NFIL3 TCN1 GCLM CORO1A SECTM1 PFN1 PLP2 QSOX1 HIPK2 PHC3 NUCLEOLIN RPS17 CANX LPGAT1 SERF2 RICTOR TUBB COX6C DGKD UCP2 CAST CDC37 ACSL1 MYL12A RBX1 CSRNP1 MT-ND1 SENP6 COX7A2L HNRNPDL ZNF281 IFI16 PADI2 TMEM230 SUB1 BCL6 CALM1 ARHGAP33 ICAM1 ESYT2 PNRC1 CTDSP1 RSRC2 BCL2A1 RPL13 SUN2 GRAMD1A ATP5F1A DEFA3 PARVG ERO1A RPS27L HGSNAT RAN PADI4 SAMSN1 GSN GAPDH GPI CCL4 UHMK1 EIF2AK2 DYRK1A ARHGAP1 CCNL2 MAP4K4 RTN3 SELL CCT5 MEAF6 TNPO3 TSPAN2 TPT1 CYFIP2 NDUFA1 SCPEP1 VPS26B TRIOBP POLE4 PIM2 ZNF207 CR1 FHIP1B WIPF1 MT2A TXNIP CXCL16 MRPL41 CRLS1 PIM3 IRAK3 RPS26 U2SURP VAPA TUBA4A EIF2S2 KIAA0513 EZR NAMPT CAP1 NPL ERH ROMO1 RPS12 AP2M1 CCNI RPS15 ZC3HAV1 DAPK2 RAB13 KIF21B RRAGD UQCRH KIAA0319L TSPO ZDHHC12 PTPN18 POLR2G SPTBN1 CAMKK2 PGD ZC3H12A SLA MT-CO3 RASGRP2 ELANE NUCKS1 RPL23 ALDH3B1 BLTP2 SPN RPL4 BRD2 KIDINS220 SRP9 ELOVL1 HLA-A CITED2 SOD2 RNF10 NPC2 NLRC4 REEP5 CD24 IER5 PCMT1 ATP5F1E TLR4 ENTPD1 EHD1 SERINC1 CD55 NONO B4GALT5 NUMA1 GPR27 SMDT1 BOD1L1 PPIF RPL5 NTNG2 AKAP13 SNRPD3 YWHAZ USP16 DUSP1 DCAF6 HLA-F LUC7L3 EIF4B CNTRL RNASE2 ANXA3 FOLR3 EML4 ALOX5AP TAGLN2 VNN2 SERPINA1 GDI1 PLBD1 MT-CYB CSGALNACT1 H1-10 RPL37 ANXA4 APMAP SAMD9 MBOAT2 RPS7 NDUFAF3 TAGAP UQCRB EEF1B2 TPP1 PARP9 CDA PDE4B ACAP1 ARMH1 EDF1 MCEMP1 MT-CO2 GATAD1 COPS5 MMP9 SND1 NFKBIA ROGDI OTULINL FCER1G RPS16 JAML STX11 TRABD RPLP0 RAB31 RPS2 IMP3 RGCC NDUFB5 DENND3 LRRK2 JAK1 EIF3E ORAI2 P2RY13 CSTA SLC6A6 MAPKAPK2 TP53I11 ARHGDIA CEACAM6 VCL IKBIP CD33 ARHGEF6 CREBRF FYB1 RPL38 HNRNPD SLC44A1 LBR LARP4B CD300A HEXA CEACAM1 DOCK2 LYZ STAT2 CIZ1 HINT1 RPLP1 MRPS34 DDX46 DNM2 RAP2B SP110 RPL14 ATP5MG CEBPA MAFG PARK7 CCPG1 RPS29 RPL7A PTMA FCGR2B TNIP1 RPL39 C19orf38 RPL15 PYGL LY6E H2AC6 IL1RN STK38 BTG2 DEFA1 TAP1 PSME2 GUSB CSGALNACT2 SLC2A5 RPL35 RAB11FIP1 PAPSS1 CDC42EP3 IFRD1 POLR2L NSD3 FUT4 TRIM22 YPEL3 MBOAT7 HMGN2 RPS6 ATP5MJ GBP1 SEC63 SNX6 HMGB2 MYO1G RPL10 CRISP3 SRSF11 HDGF RETN MED4 DYNLRB1 RPL26 CD63 SORT1 SAT1 FAM107B SNX3 ASXL1 HMGN1 GBP2 NDUFB8 FAM219B NDUFAB1 SRP14 BIN3 SLC2A3 HK3 RPS24 ZNF106 IRAG2 COPZ1 UBE2L3 CAMP UQCRFS1 CIRSR ADSS2 PYURF HNRNPM ATP5MC3 ATP6V1B2 SUCLG1 RPN2 PLAC8 STK17B ENO1 SUSD3 GPCPD1 CBL IL2RG HERC5 PAXBP1 SEC61G SLC40A1 TMEM258 MYB ETHE1 LGALS3 TENT5A SRGN CALR JDP2 SLC31A1 PPDPF BCL3 PABPC1 ATP6V1F RPL19 SFPQ SEM1 ZCCHC17 H2AZ2 TRIB1 TMEM219 MBD2 IFIT1 DYNC1LI2 ERLIN1 CSF3R CLINT1 CDK2AP2 HCFC1 RPL23A FGR FAS EHBP1L1 TMEM63A CCL4L2 UBE2D2 P4HB RNASE3 ASAP1 DARS1 DUSP23 H1-0 DUSP6 F5 LAIR1 MT-ND3 ANPEP UQCRQ MFSD1 EEF2 AP1M1 EIF2AK1 IFIT2 TMEM120A NINJ1 RPL30 OLR1 COXFA4 SLC15A4 LIMS1 EID1 MAP3K8 FAM32A XRCC5 MACROH2A1 CNOT11 TNFAIP2 PECAM1 ATF4 IFITM1 ADAR LPAR2 KMT2A GNS TMC8 PLSCR1 DEFA4 OXA1L MAN2C1 DDT DNAJB1 TXN2 SPTAN1 COL17A1 SHISA5 LEPROT ISG15 GSTO1 SEC62 PDXK RPL31 TBCA CD53 BRD10 EIF3A FES PSMA4 CORO2A S100A6 MYH9 PBXIP1 SSB GALNS PTP4A1 TACSTD2 GLUL PLEK CHST15 DUT ACTR2 MPHOSPH8 RCOR1 MYCBP PPP1R15A CMTM7 MYL6 TPM4 EMB CCT8 CYBB RPS3 BST1 ADGRE3 IL1B B2M INKA2 NSUN5 DYSF KDM7A RALGAPA2 MT-ATP8 SYTL1 VDAC2 C3AR1 MACF1 PNPLA2 SNRPD2 COX5A G6PD RPL34 ORM1 DHRS1 UFM1 CRISP2 PFDN6 LIMD2 ARGLU1 EEF1A1 PSMC4 DDOST PPHLN1 RHOB HSPA8 MSRA U2AF2 ARG1 MT-ATP6 CBX3 ATP5PO TMX4 RPL35A MGAM CKLF WDR1 S100A9 RPS27 LDHA MAZ NCOA7 RPL10A FOSL2 PABPN1 SH3BGRL RNF19B MX2 PSMB9 CPNE2 SOS2 AMPD3 ALAS1 MAP3K2 IER2 MGST1 HSPA1A CTSA RBL2 ZNF770 NDUFB11 FMNL1 PPP3CA KLF5 AKAP9 STOM RNF41 PPP1CA TRAPPC1 PTX3 TLE3 MX1 ZFP91 ATP5F1B CEACAM8 IVNS1ABP PHOSPHO1 VIM RCSD1 CCL3 ADISSP EIF3H PAG1 GNG2 BLOC1S1 HSP90B1 SEC14L1 SEC31A OST4 ME2 RPL18 RPL22 NKIRAS2 YWHAH TXNL4A FCN1 ATP5IF1 ABCA13 S100P RPL27A TMEM123 DDX17 JUN GADD45B TSN ANKRD10 GBE1 GLRX MT-ND2 NKTR IFI6 XPO1 CDV3 CLEC2B RPL32 VASP LILRA6 COX8A HCST CS PIGT VAMP8 PSMD8 LAMTOR5 RNASET2 PPP2R5A ATXN2L ZRANB2 CCL3L3 APP SGK1 SH3BP5 MRPL51 BPI RPL27 SNRPB HNRNPAB TESC ANAPC5 MYO1F EIF3K RBPJ PKN1 MCU FBXW2 SLC71A2 GTF3A PITPNA HPS1 ADAM19 SELENOH PDCD6IP BRK1 S100A8 REPIN1 SVIP ALDH2 CHD7 PTCD3 CHCHD2 CD37 EIF4E3 CTSD APLP2 ITGAM ERG SUMO3 PTPN22 MME GRINA SCD MTDH TFDP1 ARHGAP9 RPS28 NKG7 ERP29 GSR FKBP1A TRIR SF3A2 RBM17 ANKRD28 HP SLC25A40 AP3S1 MAP2K1 TUBA1B UGCG ACTB RPL24 FTH1 DDA1 RBM38 SPINT2 FLNA CD59 CPPED1 RPS5 RPL8 ADGRE2 ACTG1 DDB1 PTPN1 CAPNS1 PRAM1 HNRNPUL1 TBCB LEMD3 NOL7 MICAL1 UBE2J1 SERPINB1 NCKAP1L BAX CMTM2 APOBEC3A RPL6 MS4A3 SOCS3 CKAP4 ENY2 RPS21 RBM25 PSTPIP2 MT-ND5 TRANK1 RNF213 RABIF ZFP36L1 HSH2D TYMP NACA FFAR2 TMSB4X IKZF1 CASP10 OTUB1 TATDN2 S100A4 RBP7 PSAP TOP2B TNFAIP3 GSTP1 SSR4 SF3B5 RPL36A ZNF451 CELF1 RPSA EAF2 RPS23 COX6A1 HLX NUCB2 COMMD9 STING1 MGAT4A TPI1 TPST2 UBE2I RPS13 SSU72 LTF RACK1 TBL1XR1 ZFP36L2 GATAD2A SYNE1 CPD MZT2B EEF1D CHIT1 DNAJC13 ZFP36 ANXA1 ARHGAP25 CAPG HLA-E SRSF7 APEH ARID1A ATP5MF DBNL MAVS COX4I1 BAZ2B ZNF280D DHRS7 PIP4P2 ATP5MC2 GNAS SAMHD1 STK40 RBM10 PLAUR RAB32 HTRA3 G0S2 ATP8B4 G3BP1 DELE1 RNPS1 COMMD6 ZNHIT1 RIOK3 LILRA5 RPL29 KIF5B RAF1 FPR1 QPCT FXR1 PCNX1 OSTF1 APH1A RBM8A NIN SLPI SYNGR2 SAMD9L MEGF9 YWHAB RPS20 RPLP2 NCOA4 PPIA SMAP2 TSC22D3 METTL9 RPL13A CAB39 HNRNPA2B1 RPL21 CDCA7L CCND3 INHBA ITGAX GBP5 SNX17 LPCAT1 KTN1 H6PD HNRNPF RPL11 S100A12 CEBPE RPS27A ATP6V1A LTA4H RNH1 NCBP3 LRRFIP1 LAMTOR4 TXN XAF1 SLC75A1 MT-ND4 HEBP2 NABP1 NDUFS5 PGLYRP1 SH3BGRL3 GYS1 MAP7D1 MAST3 CLEC12A RPL28 CYSTM1 GOLGA7 CHMP4B TOMM7 IRS2 ARL8B TKT TSPAN14 HNRNPLL PSMA7 LCN2 MDH1 AGTRAP WDFY2 TNFSF13B PNN RPL7 CITED4 HNRNPA1 CTSG KIAA0930 RPS14 AIF1 MAP4K2 GLIPR2 LRRC4 LUC7L2 RPL12 CRISPLD2 SULT1A1 RPL36AL RPS3A CYTH4 RAB27A IRF1 RPS4X CYP4F3 CLEC5A H2BC21 ZDHHC3 GADD45A CNPPD1 STAT1 RBM3 RGL4 HP1BP3 PHYKPL IL17RA VPS28 PGGHG MIER1 SH3KBP1 UBE2L6 SLC25A37 CD177 CNPY3 ARHGEF40 RNF5 LGALS9 EIF4G2 RPS11 SMIM26 USP7 RPIA MAP2K2 LNPEP UBA52 NHLRC3 RSL24D1 MT-CO1 CCDC88C ANP32B GABARAPL1 SNU13 ENSA PKM LAT2 EMP3 GYG1 AMPD2 RPL37A RPS18 PRDX6 SERBP1 COPB2 CCND2 CD38 TOR1AIP1 TNPO1 ANKRD12 CCDC88B AK2 ARF6 TMEM9B EIF4G3 CXCR1 MT-ND4L MROH6 IFITM3 UFC1 HSD17B12 CLTA RFLNB PDHA1 CD164 CD47 RPS10 EIF3G RSAD2 PROK2 ARID3A HNRNPH1 HDLBP ATOX1 RNASEH2C AZIN1 XKR8 NLRP12 RPS19 PLCB2 SQSTM1 PFDN5 STXBP2 IER3 IL6R GYPC PABPC4 CST7 MSRB1 C1orf162 C11orf21 ARL6IP6 CHI3L1 STMP1 CXCL8 FBXO9 NFKBIZ POLR1D LAMTOR1 NDUFB2 TRA2B RPS8 UBN1 NSA2 TECR ACAD8 FAR2 ID2 COX7B WSB1 PTGS2 CFP JAK3 PRKAA1 CPNE1 MOSPD2 STK10 SP100 MMP8 HACD4 ANP32A RPL36 PRDM2 ANKRD22 NDUFC1 CTSH TNKS2 CMIP IFIT3 PTDSS1 PRDX5 NRBF2 CSTB CPNE3 COX7C NDUFB4 RASSF5 RPL9 ADM ATG16L2 TNFAIP8 USP10 MAX VPS25 BID BTF3 RABL6 KLF6 PSMB7 CLEC7A PRPF38B CTBP1 NAP1L1 NFATC2IP UBXN6 RPS15A CNIH4 SPCS1 PRPF40A GRN LTB NCAPD2 CSNK2B MTCH1 MAPK14 RIGI SCP2 AZU1 SRSF1 VSTM1 SF3A3 VAT1 GDE1 PIGS ANP32E CFL1 EFTUD2 RTF2
Column: mmc5.xlsx-Neutrophil_cluster_markers-Gene
Caption: define potential cell-surface markers for COPD-related neutrophil state deviation (Figures 3A and S4A–S4D and **Table S4**)  Table S4. Differentially expressed gene analysis for single-cell RNA sequencing (BD Rhapsody)-identified neutrophil states in the blood of control and COPD patients

Genes (34): VIM CLEC4E FUT4 APOBEC3A TAGLN2 HLA-A TXNIP SELL LRG1 HLA-B CFD CTSS SOCS3 ACSL1 PADI2 H3-3B TNFAIP2 FCGR3A CSF3R MYADM BASP1 S100A12 HLA-C FGR STEAP4 ALOX5AP FCGR3B TSC22D3 IFITM3 ZFP36L1 CHI3L1 SLC25A37 PTPN6 THBD
Column: mmc5.xlsx-COPDvsControl_clusters-Gene

Genes (463): SELENOS RGS2 MNDA SLFN5 COX7C HSPA8 H3-3B RPL3 BTG1 SEC61B SLC38A1 RPL39 ATP5MG LCN2 LRRFIP1 SYNE1 ANXA2 CASP1 RPS6 CD48 CD44 ARPC3 MT-ND2 TXN CD52 NKG7 RPL31 FTH1 LGALS3 KMT2E RPL36 PLBD1 PF4 RPL30 VCL HMGB2 RHOA C5AR1 SERPINB1 RPL23 F13A1 RASSF2 RPL22 B2M TPM3 RPS4X SYNE2 MACROH2A1 TMEM123 DDX5 RBM3 EIF3H SLAMF7 NRGN MTDH HMGN2 SMAP2 RPL23A RPL32 RPLP2 RPS11 RPL5 HCK ANP32A MT-ND5 POU2F2 MS4A6A TUBA1A PTPRC AP1S2 S100P NCF2 RPS16 S100A9 NUCKS1 H4C3 ZEB2 SCIMP ATG3 TKT RPL41 HADHA STK17B OAZ1 KLRD1 RPL19 MT-CO3 NUCLEOLIN LTA4H MTPN ANXA1 RACK1 BIRC3 TNFSF10 SH3BGRL MBP HLA-C RBM23 NMI UTRN ITGB1 SUB1 SPCS3 SNX2 FAM107B RPL18 IGSF6 APLP2 LYZ CIRSR NFKBIA BOD1L1 PSMA4 YPEL5 RPL10A LAMP2 NAP1L1 SOD2 SELL GZMB ARPC5 RPL29 RPL10 SERP1 RPL36AL RTN3 EEF1A1 CLEC12A ACTB PDIA6 PABPC1 RPS23 RPS21 CCL5 CYRIB TCN1 TYMP HBA1 GLIPR1 PRF1 PKM RPL35 GZMH EIF4B MEF2C UGCG PFN1 CALR PTP4A2 BTF3 GRN AIF1 ATM HLA-A CMTM6 LILRB3 CCDC88A IRAK3 CTSB CD3D RNASE2 TRAF3IP3 TNFRSF10C CRISP3 TUT7 SDCBP PPIB RPS19 CLC RPS9 UBE2B RPS5 RPL14 NUCB2 RPLP0 TNFAIP8 RAB10 WARS1 CD3G NAMPT RPL35A RPS3 NOP53 GNLY FCER1G RPL6 FOS CALHM6 JCHAIN SAMHD1 MXD1 LBR RPL28 KIF2A GZMA TXNIP ACTG1 PPP1R15A RPS25 CSTA HBB METTL9 H1-3 BANK1 IFITM3 EIF4A2 VAMP8 RPL27A PTMA SMCHD1 ANXA5 EEF1B2 RPS28 ADD3 RALB RPS8 HSP90B1 HBA2 CANX COX7A2 PPBP BPI RETN AHNAK EMP3 H1-4 LITAF JAML CPVL MT-CO1 MYL6 GTF3A RPS15 TOMM7 SSR3 GIMAP7 RSL1D1 LCP1 RPS29 MS4A3 HNRNPA2B1 CDC42 HSP90AA1 PSME1 RPLP1 TPM4 SLPI RPS3A CD14 GSTP1 VASP TRAM1 RPS24 LILRB1 LYN COTL1 RAB11FIP1 GBP1 XBP1 RPL12 MPEG1 CYLD RESF1 RPL13 YBX1 HLA-E TMEM154 HSP90AB1 FYB1 CPNE3 SEC11C FTL RBL2 SNRPD2 S100A10 BID TNFRSF1B COXFA4 GSTO1 RPL8 RPS17 ETS1 RPL15 G0S2 MT-CO2 OPTN FCN1 CD63 ANXA3 GDI2 S100A6 HINT1 JUNB VMP1 PLEK HLA-DPA1 ENO1 CPPED1 CAMP NACA CD2 CAST ALDH2 STOM LILRB2 MT-ND4 NPC2 SERPINA1 CST3 FAU LYST GPX1 CCDC50 LRRK2 S100A12 JAK1 LAP3 UQCRQ IL7R RPS14 PDIA3 JMJD1C CD36 ARL6IP5 PFDN5 ARHGDIB RPL37A GNG11 SAT1 CALM2 DUSP1 CTSH S100A8 CALM1 HLA-DRA VIM RPS7 SPCS1 MS4A7 IFITM2 TUBB1 ENAM RNF149 ITGA4 LTF RPL18A TSPO S100A11 LTB ARPC2 IL32 LGALS1 UBA52 RPL37 CSF3R GMFG RPL34 EEF1D MT-CYB RPL24 COX6C LDHB MS4A1 HLA-DRB1 ITM2C EZR ITM2B PSME2 SRGN RPS15A RIPOR2 LIMS1 CD69 CFLAR H2AC6 P2RY13 UBE2J1 CD46 CD24 NCOA4 RPL38 RGL4 RPL7A USP15 FPR1 UBB CLEC2B PGLYRP1 DUSP6 RPS20 PDIA4 SERF2 RPSA CTSC RGS18 VCAN SOD1 ARG1 CAVIN2 RPL4 TMSB4X SLC25A5 RPS18 CD74 NPM1 IQGAP1 NCOR2 RPS12 C1orf162 FCGR2A TLN1 TMSB10 MZB1 MMP8 CTSS PIK3R1 RNF13 BCL2A1 HLA-DPB1 OST4 RPS2 CSF1R LST1 FGL2 FCGR3B TPT1 SF3B1 CYBB COX4I1 TRAT1 TAGLN2 RPL11 ATP6AP2 EVI2B RPS13 FCGR3A LPAR6 APOBEC3A SSR4 RPL26 CAP1 RPL13A RPL27 ANP32B YWHAE MYL12A UQCRB EEF2 GAPDH GCA CXCR2 PECAM1 MOB1A DEFA3 S100A4 RPS27A EMB PSAP HSPA5 HLA-B RPS27 TYROBP ZFAND5
Column: mmc3.xlsx-Cluster_markers-Gene
Caption: which were annotated using published gene markers for human blood cells (Figure S2B and **Table S2**)  Table S2. Differentially expressed gene analysis for single-cell RNA sequencing (seqWell)-identified populations in the blood of control and COPD patients

Genes (296): RPS6 PICALM EEF1A1 S100A8 LYST OPTN MT-ATP6 VAMP8 S100A4 ISG20 LYZ NACA SETX RAB10 RPS8 CALHM6 EEF1D EEF1B2 HLA-DRA COX7B STAT1 CCNL1 CD69 MNDA ADAM10 FAU S100A6 BACH1 RPS27 MT-CYB RPS3 GZMB SYNE1 AP1S2 CAPN2 RPL28 MACROH2A1 IGSF6 HNRNPA2B1 RPL10 FCGR2A SAT1 RIPOR2 HMGN2 JAK1 ATP5F1E COMMD6 RPL8 FTH1 LGALS3 RPL13 GNLY RPS19 MT-ND4L TMBIM6 RPS28 SKP1 IFITM2 HSP90B1 CMTM6 MYL6 SH3BGRL CD3G EIF4G2 SRRM2 CYBB RPL23A CD36 SERPINB1 RPS27A CD53 SH3BGRL3 CBX3 GZMH LYN RPS15 AQP9 RPS2 MACF1 CORO1A CDC42EP3 TKT LGALS1 RPL37 CAP1 MT-ND2 CD52 VIM METTL9 H3-3B HINT1 WAC HSP90AB1 ARPC5 BIN2 RPS13 RPL35A IFNAR1 NIN RPL38 RALB S100A11 ZDHHC20 CST3 EPRS1 RPL18 MT-ND4 JCHAIN CPVL ATP6V1G1 ARHGDIB CSTA S100A12 YBX1 DOCK8 BANK1 EFHD2 IFIT2 RPL36 OST4 ZEB2 NCF2 NPM1 RPL37A SLTM LTA4H MT-CO1 HLA-DPB1 PIK3AP1 F13A1 RPS3A HLA-DRB5 KIF5B AKAP13 GSTP1 GIMAP4 ENO1 RPLP1 LRRFIP1 SAMD9 RXRA ACSL4 STK17B FCER1G EIF5 JAK2 RPS21 RPS18 RPL30 TYROBP HLA-DPA1 OSBPL8 UTRN ELOB RPS11 YWHAB HSP90AA1 SMAP2 RPL22 VMP1 EZR PRRC2C RPL39 TUT7 FTL CYRIB XBP1 PCM1 PDIA6 CALR LST1 MT-CO3 SYNE2 ACTR3 NIPBL RPS29 HNRNPU SLC25A3 OAZ1 ITM2B APLP2 USP15 PLEK AOAH TXNIP SON TMSB4X SOD2 NAMPT IRF8 C1orf162 RPL4 LCP1 JUNB EMB ZFAND5 ITGA4 AHNAK ATP5F1A PLBD1 RPS14 CD3D RPLP2 HLA-DRB1 RPL34 BTF3 UBL5 CSDE1 PSAP BTG1 HLA-A VCAN ATP5MG TMA7 RPS5 UBA52 NFKBIA RPL32 H4C3 PTMA TMSB10 ACTR2 PTP4A2 CXCR4 S100A9 B2M EIF3H HIPK3 HLA-B TNFSF10 RPS16 CCL5 RPS25 RPL31 GZMA FYB1 PSMA4 GNAI2 TPT1 HLA-C PTAFR SRGN CD74 SLFN5 FNBP1 COXFA4 CFL1 GLIPR1 NOP53 MAN1A2 HSPA5 CD2 MEGF9 LRRK2 SF3B1 TOMM7 RETN SAMHD1 VASP CD63 DDX17 RPL41 PPP1R12A VPS13C CCDC88A RPS4X NKG7 PRPF40A FBXW7 RPS24 FCGR3B RPL18A BID APOBEC3A CLEC2D IRF1 RPL5 TLN1 RPL26 IL32 DOCK2 ANKRD12 MT-CO2 BAZ1A ITGB1 FOS RPS12 SRP72 LMAN1 HCK PHF3 MT-ND5 CFLAR COX5B RPS15A RPL10A
Column: mmc3.xlsx-COPDvsControl_all_cells-Gene

Paper: PMC10320832 (part 2 of 2)
